Paper: PMC6566106
Gene lists read by software from the paper's tables and supplementary files (Rummagene). Names were converted to human gene symbols, whatever the organism studied; row order is not kept.

Column: fgene-10-00507.nxml--Gene_symbol
Caption: genes are originally predicted by GWAS and the statistical association with DKD summarized in **Table 2B**  Current data from genetic association studies in diabetic kidney disease by using genome wide association approachABCG8AFF3AGERAGTR1APOL1AUHBIDCARSCERS2CDCA7-SP3CHN2CNDP1CNTNAP2ELMO1ERBB4FRMD3GABRR1GCKRGLRA3KLKBKNG1LIMK2MMP9MYH9PTPN13PVT1RAET1LRGMA-MCTP2RPS12SHROOM3SLC12A3TMPOUMODZMIZ1
Genes (30): RAET1L, AGTR1, BID, CARS1, KNG1, MMP9, GLRA3, FRMD3, TMPO, UMOD, CNDP1, SHROOM3, ERBB4, CERS2, LIMK2, CHN2, AUH, GCKR, ELMO1, AFF3, GABRR1, AGER, PTPN13, APOL1, RPS12, ZMIZ1, ABCG8, CNTNAP2, SLC12A3, MYH9
